Paper: PMC3278922 (part 7 of 18)
Gene lists read by software from the paper's tables and supplementary files (Rummagene). Names were converted to human gene symbols, whatever the organism studied; row order is not kept.

Column: srep00264-s3.xls-Supplementary_File_07-Ensembl_ID
Caption: Supplementary InformationSupplementary_Datafiles_excelsheets
Genes (2272): FUCA1, ZNF667, UNKL, TTYH1, TPRG1, PPP1R14C, LYRM1, ID4, GLS, CCDC159, ZNF44, LMF1, C7, MCOLN1, CHML, TRIM3, COA4, MARCHF9, TCEAL1, MACIR, ALCAM, BCL2, COPRS, SPRYD7, STK16, RORA, SMARCD3, RELL1, ANKEF1, TMEM123, TSPAN11, TMEM51, UPP1, BLTP3B, MORN1, TTI2, MRPL27, AKR1E2, RNF25, SUV39H2, SLC34A2, ELOVL2, GTF2H2, DCPH1, RUNX1T1, PPIP5K2, KIF14, NRCAM, PPCS, PARD6B, ERBB4, SLC35C1, CBX4, PRDX3, KANSL3, ZYX, ROPN1, EVL, SRC, PRRX2, CCDC7, TPBG, CCDC74B, ACBD4, RERG, LLGL2, PWWP3A, OSR2, JMJD8, KIF18A, RNF150, SOCS2, VCAM1, MSI2, NDUFB10, PRXL2A, OSTC, SURF1, MAGED4, FBLIM1, TCP11L2, APBB3, PRRT3, CBR3, SIPA1L2, GLUL, IL34, ZNF558, AKAP9, GNB4, TTC39A, ZNF709, TGFB3, NDUFAF4, GPR108, TSPAN18, CDCA7, TBC1D1, EPS8L1, SLC7A1, PHOSPHO2, ZBTB26, DDHD1, OSCP1, HEXIM2, BAG2, FSD1L, PIGL, PEX1, STK17B, ACVR2B, ROBO3, ATP5MC2, GID4, SLC2A8, ZNF737, AMDHD2, CA12, CDK5, MCCC2, EPB41L5, RBCK1, SRD5A1, NINJ1, LY6E, COPG2, UCHL5, TMEM205, DGKQ, CMBL, DEPDC1, SOX11, MYL5, BICDL1, B3GNT5, TSLIG2, ST6GALNAC2, HMGCL, BIN2, RIMS4, FAM171B, CBR1, RAB40C, SPATA17, TP53BP2, AREG, THBS4, ARFGEF3, SLAMF8, MATN3, CSRP2, ZNF100, P4HA1, ZFC3H1, FAM120AOS, KALRN, TIGD2, SPSB1, ZNF93, NABP1, ARHGAP30, NBEA, ABCA7, ANKAR, MCM4, SOSTDC1, TMEM59, ZC3H18, NCAPG2, ANKS1A, TPM4, NDEL1, WDR81, UBASH3B, PRR15, ZC3H12C, AGR2, MON2, SCRIB, HID1, DNAJB4, LETM1, BCL11A, GLUD2, CCDC134, ZMAT1, RAD50, HACD3, MEGF9, TFB1M, SYT17, RIPK3, PLEKHB1, UCHL1, VPS16, GNPTG, FAT1, MTERF2, IDUA, BAG1, FRMD4A, CBX2, ZNF623, DEPP1, PALM2AKAP2, RIT1, VPS25, EN1, CCL13, BTRC, PIBF1, POLN, PTPRB, MLST8, SMCO4, HIVEP3, PODN, PNMA8A, PDE4D, SAMD13, CCDC57, CIB1, ANGPT2, TMEM219, PLAAT2, DDIT4, KRT23, CDK20, SMUG1, ATF5, TANC2, ALDH3B2, ZNF75A, TAFA3, FBN2, C3orf52, EEF1AKMT2, RGCC, CDK8, AZGP1, MMD, D2HGDH, ME1, ZFAT, CD3G, GIN1, TREX1, USP32, LYPD1, PBX1, AFF3, CTNND2, RPL39, SLAMF1, CALU, KITLG, RCBTB1, DNAJC27, EVA1A, NT5C, MEAK7, CCDC71L, IMPA2, IKBKB, HAGHL, ZNF700, RAB11A, GLYATL2, ADCK5, GSR, ELAPOR1, NMB, TMEM120B, SESN2, PLK1, ANKRD50, ACOT9, C4B, MAGOHB, GRB10, ZDHHC24, CD27, NSMAF, PDE4B, SLC45A4, TMEM217, BIK, PPAN-P2RY11, ZNF493, ISCA1, ZNF703, GOLGA8B, CACNG4, RBL1, BBC3, C1orf159, EML4, HACE1, BCL11B, FCGR3A, HSD3B7, PATJ, SGSM2, AIF1L, PROSER3, VPS13C, GLIPR1, NUDT12, RASD2, CEP290, DSCC1, FMNL2, TSPAN33, BTBD3, TM7SF2, CCDC74A, RUFY3, TOM1L2, IL21R, MKS1, MTMR11, NECTIN1, FEM1A, C8orf33, TOR4A, HLA-A, CAPN8, KCNK2, KRT6B, SLC5A6, DHRS7B, DHX29, LDLRAD4, RAB3D, PDIA4, HLA-DRA, PLPPR2, RNF145, MIGA1, CCDC24, TRPV6, IDE, FRMPD3, KLF5, ZNF14, KDM4B, H4C8, FLYWCH1, TONSL, RGMA, ZNF292, COQ4, KRT5, GPD1L, FASN, KCTD3, CERT1, SHROOM3, NCDN, TLR2, F8, ACVR1B, FAHD1, KATNIP, FBXW8, FAM174B, PTTG1, TTC8, LMNB1, CD200, FBXO25, ANKRD13D, TMEM71, ZNF24, WDR55, FAM228B, TSPAN13, HYPK, P3H2, DDX24, GATM, GPRIN2, SLC39A11, TPCN1, KRT86, ZFAND6, RXYLT1, SLC35A4, CTSC, HACD1, CFDP1, C5orf24, VMAC, STN1, MCTP1, CYB5R2, TBC1D30, RECQL4, DMAC2L, CXCR6, CDKL5, P2RY2, IFRD1, RHOB, KRT7, NECTIN2, SRR, SPIN4, CPEB2, MTSS2, KCTD15, DMKN, ZNF707, MRPS26, CTSV, SCAMP4, WDFY3, PPP1R3C, AIM2, CCSER1, GNPDA2, CANT1, A2ML1, AVEN, WRAP73, AMD1, CNN3, TMEM62, ZFP3, LYPLAL1, AKAP10, ZBTB37, NPR3, NME5, ATPAF1, DNAL1, STEAP2, RPS6KA6, TMPRSS13, ZNF385A, ZNRF1, IDNK, STXBP4, RUSC2, COX18, MMP1, MAST4, AHI1, SLC39A9, ZNF875, AP3D1, NRN1, KCNK15, KIF23, MRFAP1, POU3F3, SRRM2, MEAF6, ZNF75D, BYSL, SYDE2, HCAR1, C18orf32, FYN, SMN1, L3MBTL4, HLA-F, SUSD3, GRAMD1C, ROR1, CHIC2, PRTFDC1, LRRC40, TNXB, EPSTI1, AMN1, ULK2, CORO2A, LRG1, NELFA, PSAT1, ZFAND4, MYLK, NSF, CMTM7, TLE3, SPINT1, KMT2E, LSR, UTP14C, ABCC4, ANKRD30B, ZNF280D, ANP32E, NME3, RALGPS1, FTCDNL1, CD163L1, CYP2J2, CST9, CALML5, VPS13A, GASK1B, RAD51B, SOX4, EGLN3, CTSW, OGN, ARHGAP35, CST3, USB1, PSMG1, PYCR2, LIAS, RICTOR, NEXN, ZNF626, CARF, PPP1R3D, PEX7, PYCARD, ANXA9, ATOSB, NLRC5, PALM, SCGB1D2, MOB3B, DHRS12, CD37, GFRA1, FAM86B1, DYNC2LI1, CLTC, ITPRIP, RABL2B, LRIG1, CERS6, TUBGCP6, ZNF559, COQ3, STUB1, FCRL5, MTCL2, MPZL3, CERS4, ASCL2, EXO1, ARFGEF2, ECI1, SLC9A1, ZNF532, FAM110C, WFS1, RTN4IP1, FSCN1, ZNF644, ZNF483, AR, NUP62, CPLANE2, TNFRSF11A, CP, L3MBTL1, ABTB2, HOMER3, TRIQK, ZNF462, NOSTRIN, RGS5, OGG1, IFT46, TLDC2, TOX3, IL6ST, VIPR1, ZBTB41, DDX10, CHST3, FRAT1, SHTN1, ZNF441, MARVELD2, RAC2, C17orf75, SPRYD3, OSBPL3, COX6C, C1orf226, AKAP11, MAP2, CLBA1, HINFP, CORO1C, ABCA6, FDXR, RNF185, RELL2, ANO9, SLITRK6, KGD4, CASP8AP2, GAMT, IGF1R, ZNF486, FAM20C, ABCA10, SCAF8, PPT1, RHOT1, EMSY, HCLS1, ABCA9, HEBP1, SLC2A10, EZH1, PLP2, B4GAT1, RNF215, GDPGP1, CGA, FBXO8, TTC12, NFIX, LMO4, PGP, ZKSCAN7, TNFSF13B, ZC3H6, SLC16A1, DYSF, SIGIRR, SINHCAF, SEMA6B, TPSAB1, FABP7, NRBP2, LNX2, FOXA1, GABBR1, PEX11A, ELMOD2, WWP2, CES4A, TREM1, WDHD1, PIGT, ZNF429, KANK1, ZNF721, RASD1, TMEM26, EMC3, ZC3H10, NDRG1, COL9A3, NANOS1, PDIA6, SMAD3, SSH3, DCTN6, CHAD, SRPK1, SLC12A8, LCMT1, GSTT2, NT5E, NDFIP1, KRT6A, CCNB2, SLC7A5, VPS37A, LAMC1, PRKX, ZNF337, MDK, SERPINB5, LPIN3, RAB11FIP1, ZNF350, HEPH, CD36, FRS2, RARRES1, GABRP, NCF1, UQCRQ, LRRC32, CALD1, RAB11FIP4, TMUB2, DENND4A, PDZK1, PABPC3, FAM241A, CHRNA9, CACFD1, BIN1, CRACDL, AKR7A3, NEMP2, TIAM2, FOXP4, ALG10B, IFT70B, SIX1, FAH, MRPL15, MSANTD4, ATP2B4, XRCC2, TMEM192, SFXN5, BTG3, EPG5, SRGAP1, P2RY10, NAV3, VLDLR, FNDC3B, STXBP1, CTTNBP2NL, HOOK1, SH2D4A, ZNF763, RPP40, VGLL1, SMN2, LRBA, ZNF287, ARL4C, ARNT2, PUF60, NES, WDR44, PSRC1, CHFR, YPEL4, TADA2B, MIF4GD, FBXO10, S100B, CYB5D2, KLHL11, IQGAP2, NHERF1, LEMD1, ASS1, ZNF83, AQP1, FBXO36, LOXL2, PAFAH2, FITM2, UVSSA, ATP11A, PCCA, CDH3, WWP1, C1orf115, FLNA, NAPA, FGFR3, AHCYL1, FBXL7, MID1, TRPM4, SPOPL, SPATA20, MED13L, MAPK3, PIGV, ZNF681, ITM2B, MAOB, MALL, PTPN13, ZNF613, SLFN12, WDR90, CASZ1, AKR7A2, CDK18, ABHD17C, CHKB, B4GALT1, ZNF785, NKAP, PTK2, MLLT11, GOLGA3, NOTCH1, PLA2G4A, AHNAK, SLC22A5, CDK17, TBC1D19, EZH2, CMC2, ATG5, ESYT2, TMEM47, MYL9, NCAM1, QNG1, RCAN1, FYCO1, CENPW, MIEF2, CCDC77, MDM2, SLC43A3, DDHD2, SMIM29, COTL1, BCAT1, MBNL1, POMGNT1, BMS1, SMO, MARCHF8, SLC38A5, FNIP1, SLC30A8, BBIP1, JRKL, SESN1, MYB, DNAI4, DCTN2, SLC25A13, GLUD1, MCF2L, SFT2D2, SLC27A2, CCNE1, EID1, PGR, CCNG2, LUZP1, ANXA1, EPB41L4A, SCRN2, SAA1, TMEM8B, AMOT, MISP, TAP2, THSD4, CD2BP2, KCTD6, HIGD2A, MYO5C, CUEDC1, ARAP1, LPAR6, SFXN2, FOXP1, SERTAD4, CHODL, TDRD5, CCR5, SUMO3, CNN2, STS, MET, LY6D, IFNAR2, ATP6V0A1, SUB1, DNAJC15, MSL3, SLC4A8, TOP1MT, LMX1B, DDX5, ADGRV1, NRIP1, UGDH, ZBTB5, GLIPR2, GATA3, CLSTN2, ARMCX5, JPT2, FAM89A, SLC39A6, ADCY6, ZNF587, GGH, PLIN2, C19orf12, SALL2, SLC39A3, UQCR11, CDCA3, STMND1, MTAP, SPEG, GEM, CDK19, DOCK2, BUD13, NUS1, YES1, COQ10B, TEAD2, ABHD15, MAOA, STK38L, CARMIL1, PISD, FBP1, CDCA4, EOGT, AARD, BBS4, GPT2, SEMA3E, TMEM254, F2RL2, ATP2A3, SPG11, ALMS1, UEVLD, CRABP1, DCXR, VPS13B, TMEM231, ZNF467, BTN3A2, KLF15, DZIP3, ZNF543, CC2D1B, PCSK7, EXD3, HRCT1, ECSCR, GCNT1, NKAIN1, INF2, GTPBP8, FSIP1, PLCH1, SKIC8, STARD10, ZNF443, ARHGAP22, DNAAF19, PACSIN2, MND1, PRXL2B, APH1B, TFF3, GFER, BTN3A1, PEX11G, CCDC106, LY75-CD302, PZP, APCDD1, SLFN13, SLA, COL14A1, ZNF619, ZNF347, STAM2, KAT6B, ADAMTS15, EHMT1, BCL2A1, TSKU, CCN1, GPC2, TBC1D9, KIAA0232, CYTIP, TAPT1, ATP8A1, DLGAP5, WNK4, GEMIN8, ZNF320, SEMA4B, CCDC122, DUSP4, ZNF845, DNHD1, GAR1, OSTM1, IRX1, ZNF160, CENPU, ZNF431, PTPN14, NBPF3, PRDX4, ALOX5AP, PRRG1, KDELR3, RNF123, GLMP, BBS10, TESMIN, FHIP2B, COX15, TANK, ADH1B, GINS3, CDK6, RHOT2, HDGFL3, TTC36, CPT1A, POLD4, PDIA3, ADD2, ASCC3, CPE, CIART, CPNE8, GSTP1, FMN1, TRAF1, KRT15, PDE1A, CREB3L2, TNFRSF21, GALNT6, GOLM2, WDR62, UBXN8, SLC1A2, RGS22, PLEKHF1, CXXC4, CADM1, ANK2, ROPN1B, HYCC1, HGF, ALDH1L2, MRFAP1L1, ALAD, BCAR3, ZNF823, CLCN5, SDC4, CD79B, ZNF675, THEMIS2, ZNF432, LGALS3BP, SEMA3F, DIO1, TOM1L1, TNNI3K, RNF217, VANGL2, FCGRT, FZD8, LAMTOR2, LYPD6B, LRSAM1, MVD, YTHDC2, CD163, RFK, NECAB3, MAGED4B, SOX6, CXCL10, ZNF217, WDR31, ZFP1, MDH1B, TUBB6, ABCA3, ADCY9, FUT8, BTBD1, PLPP5, DHX38, SERF1A, AKIRIN2, ZNF701, RBP7, CTNNA1, LAMA2, CHCHD5, ZNF107, CENPF, ITPR1, TNS2, CELSR1, PDIK1L, RAMP2, WAC, RNH1, SLC26A11, XTBD1, PLEKHA6, MAP9, KCNMB1, FAM171A1, RANBP17, ABI3BP, ADM, RAB28, ASAH1, ORC5, WBP1L, RETREG3, S100A9, MYCT1, CEP15, ARRDC3, LYPD6, TPD52, LY75, ATP7B, SLC48A1, GAPDH, CCDC78, PCSK6, IL2RA, RFNG, FRMD3, GAK, PROM1, LAX1, PARP3, KRT17, DIS3L, SLC66A3, MAPKBP1, HILPDA, LPIN1, ARPP19, AP1M2, FBXW9, SYNM, CEP128, RPL39L, ZNF816-ZNF321P, SELENOP, RSAD1, LST1, CAB39L, ADGRB2, EFCAB7, TBC1D10A, GRPR, SCNN1A, E2F3, SFRP1, BBS5, GIMAP4, ZNF205, ST8SIA1, ALG13, PADI2, MTMR10, MTRES1, ANKS1B, NCAPD2, GLI3, SELPLG, GPR137, ICA1, DNMBP, ABCC11, TMEM268, ZMYND10, MYLIP, SETDB2, UGCG, PREX1, FXYD5, GBE1, SEL1L3, CLEC14A, PRKACB, CTSF, KLK7, MAGI3, KCNN4, MARCO, GLB1L2, CMYA5, ERCC4, ZXDB, NXT1, GBP1, MRPL43, SDHAF3, ZNF396, LOX, ARFIP2, SLAMF6, ACSS3, PLEKHG4B, AP3M2, HECTD2, SOX10, COQ10A, KIF13B, SYNJ2BP, RAB4B, SCUBE3, NUCKS1, CAMSAP3, DAPP1, HERC1, ZNF329, FAM221A, PHKA2, TTC39C, CD96, PAPSS1, ARHGEF4, BLVRA, SORT1, IGFBP3, RAP2C, SEPHS1, SCIN, CRB3, ZFYVE19, COQ7, PRR13, CBL, SDS, PGM1, ZNF792, GCSH, TMEM45A, RUSF1, RTN4RL1, DNALI1, FZD1, USP30, MCM10, OLFM2, PPP1R1B, JARID2, LFNG, LONRF2, ZNF254, KRT81, PLAAT5, PFKP, ZBTB16, CLIP4, LBR, SKP2, EXT2, RGS11, AAAS, CAPN13, TBC1D14, LMNA, CSRP1, SLC30A4, DUSP7, MAGED1, TTC6, APP, DBN1, NAPRT, ACTR3B, LONRF1, ABHD2, SERF1B, ANPEP, C12orf57, VPS39, TMEM222, ELF5, TMEM179B, SUN2, CD46, COX8A, PER2, CCDC30, RAB26, CBLB, NAA60, RETREG1, SYNE3, TET1, ZBTB7A, COX11, CDC42EP5, PPP2R5A, DRC3, IFT88, HMGA1, ACKR1, TTLL4, ARHGEF38, SERF2, PIK3AP1, TRAK1, CXXC5, SLC35A3, VEGFA, XYLT2, TMBIM4, NPNT, SERPINI1, EDARADD, CHD7, S100A8, MICAL3, KLHDC9, IPPK, SLC7A8, CETN3, NDC80, ZNF736, FADS2, CKAP2L, MACROH2A2, FOLH1, PRSS16, ORAI3, ECHDC2, MACO1, CSAD, ZNF836, CDS1, TCF7L1, APOL6, VIPAS39, ZNF92, CLGN, DEK, GRIP1, SHOC2, KRT6C, RGMB, NSMCE1, IGHMBP2, ANKS6, NFIA, PLAUR, COPZ1, EPS15L1, TSPAN1, ZNF629, GALNT18, SLC18A2, TM2D1, ZNF263, PSMC1, PLEKHA2, IGFBP4, JPH2, SERINC2, ZNF778, CAMK1, SLC35F6, TPM1, S100A1, MAP3K21, ETNK2, RAB17, MFAP3L, PLS3, SAMD1, ZNF577, ZNF430, HSPA6, NCK2, BHLHE40, TTLL7, ZG16B, EPHB3, VAV3, DENND4C, MEX3B, SLC16A5, BMAL2, HS6ST3, SLC16A6, TSPAN31, SLC7A2, IFT22, IL4I1, KIAA0319L, SPPL3, AGO2, DMXL1, MDP1, ART3, CMTM1, MICALL1, HHAT, TPM2, BLOC1S4, ETS1, SLC75A1, TCEAL3, PPP1R18, ADGRE5, BCAS1, RARB, PCSK1N, LAD1, NAT1, CFAP69, COG1, LOXL3, CENPN, GLA, PNRC2, CYP4Z1, RHOH, PLEKHF2, GOLM1, PDE1C, MPV17L, SQLE, PSMB9, TNKS2, ZNF48, EPN3, NMNAT3, ZFP14, PCBD2, IVD, CETN2, JRK, PTGER4, ITGB8, SMIM34, QTMAN, PTER, CTPS1, PRKCA, PLEKHG1, CYP4B1, TES, PKP1, PLOD1, MRPS28, SETD6, EME2, HGH1, EXOC6, MAPRE2, YPEL3, TXNRD3, PLA2G12A, C4A, RSPH1, CLMP, HLA-DQA1, RCSD1, CCND1, PDZD2, FANCB, SECISBP2, NR4A2, WDTC1, NFIL3, STON2, ACADSB, COX16, CNKSR3, ANKRD42, CROT, GPT, FBXO4, RALGAPB, CLN3, CLCN4, PUM3, HIF1A, DISC1, CLEC3A, METRN, HLA-E, ARRB1, SLC35D1, IFI27L1, UBIAD1, ESM1, GTPBP2, TZMP1, ZNF43, WWTR1, LYNX1, TTK, RAB30, CFD, RAB3GAP1, ALDH2, GPR160, MPP2, CREB3L4, ZNF615, EFHC1, MTUS1, TRIM13, CUTC, FAM199X, TFPI, GREB1L, RAB3IP, ASPM, RAB3A, CHI3L1, SLC24A1, GPR161, CHMP2A, HBB, HORMAD1, RETSAT, MSLN, ZNF397, GEMIN5, TELO2, PAFAH1B2, PABIR2, TXNDC5, SACK1B, HLA-B, FAM107A, DCAF16, ZNF652, MTMR7, SAMD8, HDIP1, KCNK5, SCML2, BOC, CIMAP3, PCDHB2, FBXO5, BTG2, WDR35, ITGB7, DEF8, PTS, ZNF28, ZNF814, GSDMC, TP53INP1, NUDT16, STEAP4, CTC1, SLC9A6, IRS1, ULBP3, DLG5, RAD51AP1, SLC1A4, DPP9, MAN2B2, APLN, LTA4H, TMEM106B, MSANTD3, SPDEF, LY6K, MLPH, SCRG1, TADA3, ETS2, NUDT16L1, IL6R, SNTB1, BMPR1B, ACTN1, HEXD, RMDN1, GBP5, ETV6, KLK5, SERPINB8, TMEM116, HPGD, RAB14, STAC, DYNC2H1, VSNL1, SLC41A1, METTL15, DENND2D, CALR, INHBA, KIF12, CYB5A, NSMCE4A, CHRNA5, LAMC2, SH3BGRL, OXCT1, CPSF2, PYROXD1, ACAP3, GADD45A, MRPL54, APOOL, SLC29A3, ZNF888, ZNF580, MINDY1, RNF4, CLEC7A, SLC25A14, SEC63, TBC1D16, ACACB, HECTD4, C9orf152, H2AC11, PDGFRA, CBS, DOK5, RASEF, STK39, CHI3L2, IER3IP1, NCAPH, SIPA1L3, PLOD3, PGCKA1, TPX2, SERPINB6, YEATS2, GPSM3, MREG, REEP1, APOL1, C10orf88, RAB9A, TFF1, UQCC1, STK38, MORN4, TM6SF1, IDO1, MARCHF5, DEGS2, CXCL11, CPA4, CDCP1, C1GALT1, CKMT1B, PCBP2, FANK1, SYBU, ARSG, CALB2, ZNF417, KRT16, CYBRD1, ATXN2, MTMR9, FAM110B, RAB11FIP5, CLIC4, DENND3, ALKBH7, KYNU, SRARP, PDLIM3, YIPF1, TMEM230, ODR4, PPP1R14A, ATP8B1, BUB1, LIN7A, NSD3, BORCS7, TVP23B, CRADD, MAPT, OTULIN, FXYD6, ASTN2, RARA, IFT140, SANBR, IL20RA, DNAJC14, LMBRD2, KRT18, PPDPF, DZIP1, TSTD1, RASGEF1B, CFAP36, IL32, TOB1, ACADS, DPP7, FAM120A, KLHL6, MDFI, ZNF568, EEF2, AMFR, DDR2, ZNF276, SH2D2A, GTF3C6, GOLGB1, POC1B, CAPN6, SIDT1, COL4A2, RPF2, CPLX1, GJC3, AHCYL2, KIF5C, STAC2, SHISA2, FAAH, KIF15, KCNA3, TMEM67, PRRG2, CX3CL1, ZC4H2, CSGALNACT2, VWA2, PTEN, CERS2, MIDN, ANLN, CDC20, ARSA, HDAC7, DGKD, LLGL1, PREX2, TBC1D12, ACAP1, CYB5D1, MED30, ZNF487, CEBPB, NHSL3, ALG11, HSD17B7, RPL21, REPS1, SAXO6, NLRX1, DAPK1, SLC61A1, ARB2A, PXDN, ZNF141, TRAM2, CYCS, RABL2A, PTPRA, GATAD1, TNFSF15, SPIN3, SLC52A2, CALHM6, PNPLA4, UBD, PIK3C3, CENPC, RAI2, SELENON, CBR4, PRNP, PRR11, RHOBTB2, ERLIN2, HDAC2, FAM180A, GLRB, TMEM129, MRAS, POU2AF1, CCDC170, ABLIM3, MPZL2, C6orf120, CLCN7, SPCS1, ZNF747, ANKH, ADI1, BBOF1, RUFY2, PPIP5K1, FBXO32, NCOA7, SYS1, PTX3, SLC25A46, STING1, OCRL, TMEM94, TMEM128, KMT2D, CEP44, TMEM158, SLC44A4, SACS, PLCD4, RAB29, RNF14, MLKL, APPL2, ZBTB48, AMER1, IFT54, PDLIM7, ZNF776, FZD7, ZNF239, GKAP1, MGAT3, DSC2, KLHL3, ESR1, C5orf46, MAGED2, CD34, COL27A1, ACOX2, DSC3, FAM234B, TJP3, GSTT2B, MST1, FBRS, IFT56, DCTN4, COQ5, ZFX, NINJ2, VPS18, H1-1, PDE7A, FAN1, SORD, DSG3, ST6GALNAC5, ENPP5, RND1, VASN, SMIM14, FBXL17, N4BP3, PLOD2, NUP93, GLI4, EPHA2, NMI, MEI1, KCNG1, CAVIN1, INTU, PERP, PALS2, SCAMP1, ZBTB42, COG7, TMED9, TCTN3, CLCN6, ZNF892, RSU1, GSAP, CAPG, NOVA1, SPPL2A, ST8SIA4, STRADB, NEK2, ARHGAP31, CNNM3, LRP6, MPHOSPH6, ZNF468, WFDC2, FBXL2, LETM2, FAM13A, CASD1, BCAM, LCP2, ZNF552, ZNF689, CD302, PRR5, MAPDA, DEPDC1B, NUBP2, EFS, HLA-DRB1, PRR15L, ASH2L, ZNF799, SCUBE2, GALNT7, PXMP4, ABCA5, HSDL2, TCEA3, RCN3, SIMC1, ZNF606, ZNF611, FBF1, ELOVL7, WNT5B, NEK9, MORC4, ST3GAL5, MRPS30, SPATA6, FAM204A, IGBP1, NEIL2, FAM174A, SLC44A2, A2M, RELB, DCBLD2, SNRPN, CHST11, CILP, MYL12A, CSPG4, NUDT4, CCDC102A, CDC25A, FAM161B, SYNPO2, MMP7, PARD3B, MRTFB, TOGARAM1, TRIB3, ATP10D, TTC13, RAB27B, ZNF740, PCMTD2, ZSWIM7, CCN3, CDT1, ST3GAL6, ZNF136, MLXIP, G6PC3, ELAPOR2, TCF19, SLC38A1, ERBB3, TMEM131, ZNF678, PRKAB1, IL13RA1, MCTP2, ZNF844, SHLD2, WDR73, ZMIZ1, ICE2, TIPARP, R3HDM2, MECOM, SCGB2A2, C20orf96, ANGPT1, IL15RA, ZSWIM4, EFNA5, GSTA4, UBXN6, INPP4B, FOXC1, TRIM23, STXBP2, SACK1D, KLHDC3, SYTL2, MGST2, ZNG1E, KLK8, POLI, RAD21, GCNT2, LEPR, DUSP1, PLEKHG2, GOLPH3, LYN, CAVIN3, MEX3A, H2BC11, PRDM1, PIMREG, MCRIP2, RALGPS2, GRK3, CCDC125, QDPR, HSP90B1, RMDN3, SLFN5, UBE2E3, ANKRD30A, BLOC1S1, KIAA1755, FAAH2, ERG28, RPS27L, ACOX3, PRKCB, KIF16B, EPHB1, LONP2, PPP1R26, CGREF1, SLC19A2, MTHFR, MRPS34, ZNF174, ABCF1, DDRGK1, ACTG2, MFGE8, C11orf58, IQGAP3, SCHIP1, DNAJC12, PPM1H, FMO2, SPHK1, PLEKHO1, PGPEP1, HENMT1, S100A2, TRIM29, MIA3, ZNF446, HEXIM1, ATXN7L3B, LCMT2, C1orf198, SPR, CDCA2, DENND6B, ERGIC1, PPL, SYNC, EMP1, PCOLCE2, C17orf58, PPARD, TCTN2, JKAMP, RAB5B, KBTBD3, LARGE1, BAD, NRAS, SPSB3, SYTL4, WDR26, ATOSA, USP3, CCNY, ZCCHC10, VPS37C, TMC4, DPH6, SUOX, MTHFD1L, PLCG2, EPHB2, NAA50, RBP1, TMEM43, NEDD4L, NAGLU, LAMB3, TMEM139, FAM47E, CDKN2A, NICOL1, SLC43A1, ABI1, INTS6, SPDL1, VRK1, CDKAL1, HAPLN3, FCGR2B, SCG5, DHCR24, SLF2, VCF1, SKA3, TMEM65, DCAF10, SLC25A20, WDR19, ZIC1, RPS6KA3, MAML2, DENND1C, AGR3, TMBIM6, HAGH, EXTL1, ALDH1B1, HIP1, PTP4A3, DBF4, MTARC2, ZNG1F, USP35, GLYATL1, TCEAL4, CHEK1, PATZ1, CCDC102B, RCOR2, NDP, FABP4, PTK7, MTHFD2L, OCIAD1, CYRIB, ABCD3, PIM2, EIF4EBP3, DTX3, GAS6, RFLNB, CHIC1, RNF135, ELP2, KICS2, CRIP1, SEPHS2, LCN2, SLC66A1, WASF3, CHRD, LANCL2, NUMBL, ESAM, JAG2, DNAJC19, TEX9, RASSF4, ABCG1, UGT8, TMEM184A, CCDC183, IFT70A, NXN, APLF, LRRC8D, PLAAT3, SDSL, PNPO, SLC6A11, ZSCAN32, GTSE1, PLEKHM3, CYB5R1, LIMK2, MYG1, ZNF680, SPSB4, BEND3, SMURF1, TCEA1, TAGAP, EBF1, SELENOO, PIP5K1C, ZFYVE27, STK36, MCUB, SYT8, FGFR1, CCN6, MGMT, PDE9A, CLDN1, ABAT, CCDC144A, ATP8A2, TNC, CD6, HEATR6, TAP1, H2AX, ALG1, GBP2, IL27RA, MAP4K4, C1GALT1C1, CHRAC1, SHPK, BRD9, ITGA4, MRPL51, TRIM2, PCDH1, SPOCK2, NCOR1, PIERCE1, GSTM3, LTBP1, GDF15, SLPI, ZSCAN29, RREB1, PDCD1LG2, IL2RG, ABHD3, FLYWCH2, GARNL3, RABEP1, MINPP1, GTF2H2C, GREB1, XPO5, CCNL2, AAGAB, ZNF557, COASY, SMCR8, REEP6, ADIRF, KLK6, PAQR8, F12, SMARCC2, FBXL5, FAT2, DOK2, CRTC2, ETAA1, KRT14, YPEL2, SULT1A1, MYO1G, GUF1, BLVRB, CEP170, DYRK4, MAST2, PPP1R16A, PDE5A, CHMP5, GLCE, TSPAN3, CIAO3, CPA3
